Gene lists read by software from the paper's tables and supplementary files (Rummagene). Names were converted to human gene symbols, whatever the organism studied; row order is not kept.

Genes (8): PCK1, G6PC1, GAPDH, ACACA, SREBF1, A4GALT, FAS, SCD
Column: mmc1.docx-0-Target_gene

Paper: PMC12657759
